Paper: PMC11289698
Source: Rummagene, which extracts columns of genes from supplementary tables. Genes are given as human symbols even where the study used another organism, and not in the table's order.

Column: jamanetwopen-e2424539-s001.pdf-1-Locus
Genes (20): CDKN2C, QKI, WWP2, ATXN7, CASZ1, STXBP6, COQ8A, TENT5C, RBFOX1, CAPRIN2, ADGRL2, ALDOA, KCNQ5, ZNF800, CREB5, PLCE1, RARB, BMP4, OCA2, PLB1

Column: jamanetwopen-e2424539-s001.pdf-5-Locus
Genes (25): SLC24A4, ABCA7, INPP5D, ADAM10, BIN1, CR1, FERMT2, CD2AP, TREM2, PTK2B, CLU, APOE, EPHA1, PICALM, ADAMTS1, ECHDC3, WWOX, IQCK, OARD1, SORL1, SPI1, NYAP1, MS4A2, ACE, CASS4
